Source: Rummagene, which extracts columns of genes from supplementary tables. Genes are given as human symbols even where the study used another organism, and not in the table's order.

Genes (8): ANLN, CBFB, GAPDH, HMGA2, SCD, SHMT1, SHMT2, UHRF1
Column: 3758697.f1.docx-1-primers_used_in_this_paper
Caption: Figure S1. (A): n our previous microarray analyses, SHMT1 and SHMT2 gene expression between eight pairs of CRC and adjacent normal tissues. (B) Expressions of SHMT1 and SHMT2 in colon cancer and rectal cancer in TCGA Database (https://gepia.cancer-pku.cn). (C) WB analysis of SHMT2 expression level in HCT116 cells transduced with 2 shRNA of SHMT2 TET-ON virus in the absence and presence of doxycycline. TCGA: The Cancer Genome Atlas. Figure S2. (A) The proliferation of shSHMT2 TET-ON HCT116 cell in the absence and presence of doxycycline was analyzed by a CCK8 assay. The cell numbers were analyzed every day for 5 days. (B) The proliferation of shSHMT2 TET-ON and UHRF1 overexpressed SW620 cells in the absence and presence of doxycycline was analyzed by a CCK8 assay. The cell numbers were analyzed every day for 6 days. (C) The percentage of cells in each phase was determined by flow cytometric analysis. (D) Representative colony-forming assay showing the effects of shSHMT2 TET-ON and UHRF1 overexpressed SW620 on the clonogenicity. SHMT2: serine hydroxymethyltransferase 2 (mitochondrial); CRC: colorectal cancer; sh: short hairpin RNA; UHR1: ubiquitin-like with PHD and ring finger domains 1. ∗P < 0.05, ∗∗P < 0.01, ∗∗∗P < 0.001, and ∗∗∗∗P < 0.0001. Figure S3. (A) TCGA RNA-seq and (B) microarray data showed the expression levels of UHRF1 and SHMT2. Table S1. The antibodies and primers used in this paper. Table S2. The 149 downregulated genes and 70 upregulated genes in microarray analyses  Click here for additional data file

Genes (20): ABCA1, ADAMTS14, AHNAK2, COL18A1, CRABP2, DCBLD2, DPY19L1, FNDC3A, GPR15, GSN, HID1, ITGA5, JAG1, LIMK1, NTSR1, RCN1, SCG2, SLC11A2, SYT1, USP46
Column: 3758697.f1.docx-2-GENE_UP

Genes (20): ABCC2, ADAM9, ARHGAP18, ARID5B, BNIP3L, CDH1, CELSR1, CELSR3, COL6A1, CPOX, DICER1, GNS, GPCPD1, MDK, MT1E, MXD4, PHGDH, PLCB1, SESN3, TRIB1
Column: 3758697.f1.docx-2-GENE_UP_1

Genes (18): ABCG1, CASP7, ELFN2, ETV1, FAT1, GRB10, ID1, ID3, KDM5B, MAGT1, MEGF8, NEBL, PARP9, SIAE, SLC29A4, SORL1, STEAP2, TMEM63C
Column: 3758697.f1.docx-2-GENE_UP_2

Genes (9): ASIC1, CACNA1H, CD44, EMP3, IGF2BP3, MALL, TNFAIP2, TNFRSF21, TPRG1L
Column: 3758697.f1.docx-2-GENE_UP_3

Genes (18): CHMP2B, CIMIP2A, CNOT6, DERL1, FDFT1, GPAT4, HIPK3, IDI1, MIMS1, NAA50, PAFAH1B2, PRKAR1A, PRPF8, PTRHD1, SDC1, THBS1, TUBB4B, VPS35
Column: 3758697.f1.docx-3-DOWN

Genes (20): ATG12, CDC123, CDC20, EIF3J, ELL2, ERLIN2, FANCI, HMGCS1, LARP4, LMNB1, MAP4K5, OGDH, RCC1, RPS6KB1, SIKE1, TERF1, TPD52L2, TXNRD1, ZFP91, ZRANB1
Column: 3758697.f1.docx-3-DOWN_1

Genes (18): ALKBH5, APC, B4GALT4, CAMSAP2, CDK2, DDB2, EBP, EHD4, FSTL3, MAP1B, PCNA, SRP19, STX6, TENT5B, TK1, UBE2C, UBE2S, WDR76
Column: 3758697.f1.docx-3-DOWN_2

Genes (19): AK3, ATAD2, CDC6, CDCA5, CTDSPL, DHCR24, GDI1, GTF2F2, IPPK, MBNL1, MGAT4B, NIBAN2, PBK, RASSF6, RFWD3, ROCK1, SPAG9, UNG, ZNF618
Column: 3758697.f1.docx-3-DOWN_3

Genes (19): AIF1L, BICD2, CAVIN1, CDK1, CEP55, DNA2, FRMD8, KIF18B, KIF5B, LANCL1, LOXL3, MCM10, MVD, PRC1, SLF2, SQLE, STARD4, WDR82, YBX2
Column: 3758697.f1.docx-3-DOWN_4

Genes (20): ACBD7, ACTN1, APEX1, C6orf89, CDCP1, CFAP20, COL12A1, DNAJB4, FNBP1L, INCENP, KIF2C, KRT8, LARP4B, MCM5, MCM6, MELK, PANK2, SAR1A, SERTAD2, TMEM201
Column: 3758697.f1.docx-3-DOWN_5

Genes (19): ACAT2, ANKRD52, ARPIN, BAZ1B, CAVIN3, CCNB2, CHDH, CLOCK, FN1, HMGCR, KRT18, LSS, MDM2, PCYT2, PLK1, SACK1G, SMTN, SPINDOC, TYMS
Column: 3758697.f1.docx-3-DOWN_6

Genes (8): ARFIP1, ARHGEF1, EZR, FADS1, LASP1, MYH7B, NUF2, PLPP3
Column: 3758697.f1.docx-3-DOWN_7

Paper: PMC8863481
